Paper: PMC8955764
Gene lists read by software from the paper's tables and supplementary files (Rummagene). Names were converted to human gene symbols, whatever the organism studied; row order is not kept.

Column: nihms-1788687.nxml--Gene_name
Caption: gene expression and by IPA analysis the core canonical pathways involved in PR7 treatment. **Table 1**  Differentially expressed genes due to PR7 treatment with known role in lung cancerACTG1ENO1FLNALARP4RPL19RPS16RPS27ATM4SF1UBBYBX1
Genes (10): TM4SF1, YBX1, ACTG1, RPS27A, ENO1, LARP4, RPL19, RPS16, UBB, FLNA
